Paper: PMC3203580
Source: Rummagene, which extracts columns of genes from supplementary tables. Genes are given as human symbols even where the study used another organism, and not in the table's order.

Column: supp_gkr572_TableS1to4.xls-TableS4-Table_S4_List_of_putative_direct_target_genes_of_HUVECs_and_PASMCs
Caption: Supplementary Data
Genes (80): ARHGAP20, ARMC7, ART4, ATOH8, BCL9L, BCOR, BMPR2, CALHM2, CCPG1, CHST3, CMTM8, CRABP2, CXXC5, DLX2, DNAJB9, EBF3, ENC1, ERF, FOXC1, FZD1, FZD8, GADD45B, GARRE1, GATA2, GATA3, GATA6, HES1, HEY1, HEY2, HOXA10, HOXA3, HOXA9, HOXB6, ID1, ID2, ID3, ID4, JAG1, KDM7A, KLF10, KLF3, KLF4, LFNG, LIPG, LNX2, MAFK, MEF2A, MFAP4, MOAP1, NFKBIE, NOG, NR3C1, NRARP, PLK3, PLPP3, PMEPA1, PPP1R3C, RASL11B, RUNX1T1, SAV1, SCAF11, SEMA3G, SLC38A2, SLC6A6, SMAD6, SMAD7, SMAD9, SOCS2, SOX18, SPRED1, TAMALIN, TCIM, UNC5B, VMP1, ZBTB10, ZBTB2, ZEB2, ZFPM1, ZNF365, ZNF423
